Paper: PMC10828593
Gene lists read by software from the paper's tables and supplementary files (Rummagene). Names were converted to human gene symbols, whatever the organism studied; row order is not kept.

Column: mmc2.xlsx-Table_S2-Table_S2_qPCR_primers_for_the_12_genes
Genes (12): LRRC17 ACOX1 FOS SH3GL2 POSTN JUN MYOM2 NR0B1 EGR1 PTX3 SCD ALDH6A1
